Paper: PMC10152553
Gene lists read by software from the paper's tables and supplementary files (Rummagene). Names were converted to human gene symbols, whatever the organism studied; row order is not kept.

Column: facrev-12-09.nxml--Gene_protein
Genes (10): EIF2B2, EIF2S3, EIF2B1, EIF2AK3, EIF2B3, EIF2AK1, EIF2B4, EIF2AK4, EIF2B5, EIF2AK2
